Paper: PMC5997568
Gene lists read by software from the paper's tables and supplementary files (Rummagene). Names were converted to human gene symbols, whatever the organism studied; row order is not kept.

Column: v1.xml-Table_2-Gene_symbol
Genes (15): COL8A2, ENDOU, EPB41L3, CDA, IGFL1, APOBEC3A, CRISP3, PLAUR, ALOX12, SPINK7, ZNF365, ALOX15, HILPDA, UPK1A, GCNT3

Column: v1.xml-Table_2-EoEe2
Genes (20): CLEC16A, WDR36, FKBP5, NTRK1, SAMSN1, CCR3, UPK1B, RGS9BP, PTGFRN, TSLP, FFAR3, ACTG2, IL5RA, RUNX2, IL4, KRT23, LRRC32, TGFB1, HPGDS, MUC4

Column: v1.xml-Table_2-Adjusted_p-value_2
Genes (9): CITED2, CTNNAL1, MT1M, PNLIPRP3, TSPAN12, EML1, FLG, ACP3, GRPEL2
